Paper: PMC7921046
Source: Rummagene, which extracts columns of genes from supplementary tables. Genes are given as human symbols even where the study used another organism, and not in the table's order.

Column: 10549_2020_Article_6023.nxml--Biomarker
Caption: From the extensive list of biomarkers (Table **4**)  Summary of association between biomarker expression and response to PET at 6 monthsERPgRKi-67EGFRHER2HER3HER4p53CK5/6CK7/8MUC1LKB1BRCA1BCL-2PTENVEGFAIB1
Genes (10): STK11, ERBB2, MUC1, VEGFA, EGFR, NCOA3, ERBB3, BRCA1, ERBB4, PTEN
